Paper: PMC8064207
Gene lists read by software from the paper's tables and supplementary files (Rummagene). Names were converted to human gene symbols, whatever the organism studied; row order is not kept.

Column: aging-13-202792-s004.doc-0-Symbol
Caption: (Figure 1A) were identified as DEGs in EOC samples compared to the normal samples (**Supplementary Table 3**)
Genes (499): ACTA1 ACVR1C ADIPOQ ADM2 AGT AGTR1 AKT3 ALB AMHR2 ANGPT1 ANGPT4 ANGPTL1 ANGPTL2 ANGPTL3 ANGPTL5 ANGPTL7 ANOS1 ANXA6 APLNR APOD APOH AQP9 ARTN AVPR1B BACH2 BID BIRC5 BLNK BMP10 BMP2 BMP3 BMP6 BMP7 BPI BTC C5 CALCR CARD11 CBLC CCK CCL1 CCL11 CCL13 CCL14 CCL16 CCL17 CCL18 CCL2 CCL20 CCL21 CCL22 CCL23 CCL25 CCL26 CCL27 CCL28 CCL3 CCL4 CCL4L1 CCL5 CCL7 CCL8 CCR1 CCR10 CCR3 CCR4 CCR5 CCR6 CCR8 CD1A CD1B CD1C CD1E CD22 CD244 CD3D CD3E CD3G CD48 CD70 CD74 CD86 CD8B CDH1 CGA CGB1 CGB2 CGB5 CHGB CHIT1 CHP2 CLDN4 CLEC4M CMTM5 CMTM6 CMTM7 CMTM8 COLEC10 CR2 CRABP1 CRABP2 CRHR2 CRIPTO CRP CSF2 CSF3 CSH2 CSPG5 CST4 CTSE CTSS CX3CR1 CXCL1 CXCL10 CXCL11 CXCL13 CXCL16 CXCL17 CXCL5 CXCL6 CXCL9 CXCR3 CXCR4 CYBB CYSLTR1 CYSLTR2 DCD DDX17 DEFA1 DEFA3 DEFA5 DEFA6 DEFB1 DEFB123 DEFB124 DEFB126 DES DKK1 DMBT1 DUOX2 EDN2 EDNRA ELANE ELN ENG EPO ESM1 ESR2 ESRRB ESRRG F2RL1 FABP4 FABP5 FABP6 FAM3B FAM3D FAS FASLG FCER1G FCGR2B FCGR3A FCN2 FGA FGF10 FGF12 FGF16 FGF17 FGF18 FGF19 FGF2 FGF20 FGF21 FGF22 FGF3 FGF7 FGF8 FGFR3 FGFR4 FSHR GAL GALP GALR2 GALR3 GAST GCG GDF3 GDF5 GDF7 GDNF GH1 GHR GIP GKN1 GLP1R GLP2R GNRH1 GNRH2 GNRHR GPR17 GREM2 GRP GZMB HCST HLA-DMA HLA-DMB HLA-DOA HLA-DPA1 HLA-DPB1 HLA-DQA1 HLA-DQA2 HLA-DQB1 HLA-DRA HLA-DRB1 HLA-DRB5 HLA-G HMOX1 HNF4A HNF4G HTR1A HTR3A HTR3B HTR3E ICOS IDO1 IFI30 IFNB1 IFNG IFNK IKBKE IL11 IL11RA IL12B IL13 IL17C IL18 IL19 IL1A IL1B IL1RAP IL1RN IL21R IL22RA2 IL25 IL27 IL27RA IL2RA IL2RB IL2RG IL32 IL33R IL5 IL5RA INHA INHBB INHBC INS INSR IRF5 ISG15 ITGB2 JAK2 KIR2DL3 KIR2DL4 KIR3DL2 KLKB1 LCN1 LCN10 LCN2 LCN6 LEAP2 LEFTY1 LEFTY2 LEPR LGR5 LGR6 LHCGR LIF LIFR LMBR1L LRP1 LTB LTB4R LTB4R2 LTBP4 LTF LYN LYZ MASP1 MASP2 MC1R MC4R MCHR1 MET MIA MICA MIF MLNR MMP12 MMP9 MSR1 MSTN MTNR1A MX2 NCR1 NCR2 NCR3 NDP NFATC4 NFKBIE NFKBIZ NGF NOD1 NODAL NOS2 NPPA NPPB NR0B1 NR1D1 NR1H4 NR2E3 NR2F1 NR2F2 NR2F6 NR3C2 NR4A1 NR4A2 NR4A3 NR5A1 NRG2 NRG3 NRTN NTF3 NTF4 NTS OAS1 OASL OBP2A OBP2B OGN OLR1 OPRK1 ORM1 PAEP PAK3 PAK5 PAK6 PCSK2 PDGFD PDGFRA PDGFRB PDYN PENK PF4 PF4V1 PGC PGLYRP2 PGLYRP4 PGR PI15 PI3 PLA2G2A PLAU PLCG1 PLXNA2 PLXNA4 PMCH PMP2 PNOC POMC PPARG PPBP PRKCG PRKCQ PRL PRLR PROK1 PTAFR PTGDR PTGDS PTGER1 PTGFR PTH1R PTH2R PTPN6 PYY RAC3 RAET1G RAET1L RASGRP1 RBP1 REG1A RLN1 RLN2 RNASEL ROBO1 ROBO2 ROBO3 RORA RORB RORC S100A1 S100A11 S100A14 S100A2 S100A5 S100A7A SAA1 SAA2 SCGB3A1 SCT SCTR SDC1 SDC2 SDC3 SDC4 SEMA3A SEMA3E SEMA3F SEMA4G SEMA6A SEMA6C SEMA6D SERPINA3 SERPIND1 SFTPA1 SFTPA2 SFTPD SH2D1B SHC2 SLC22A17 SLPI SORT1 SPAG11A SPAG11B SPP1 SST SSTR1 STAB2 STC2 SYK SYTL1 TAFA4 TAFA5 TFR2 TG TGFA TGFBR3 THBS1 THPO THRA TLR7 TLR8 TMPRSS6 TMSB15B TNC TNF TNFAIP3 TNFRSF10D TNFRSF11B TNFRSF12A TNFRSF13C TNFRSF14 TNFRSF18 TNFRSF9 TNFSF11 TNFSF13B TNFSF15 TNFSF18 TNFSF8 TPM2 TRH TRIM22 TSHB TSLP TUBB3 TYMP TYROBP UCN UCN3 ULBP1 ULBP2 ULBP3 UMODL1 UNC93B1 UTS2 VAV1 VAV3 VCAM1 VDR VEGFD VGF VIM VIP VIPR2 VTN WFDC2 WFIKKN1 XCL1 XCL2

Column: aging-13-202792-s005.doc-0-Symbol
Caption: identified as DEGs in EOC samples compared to the normal samples (Figure 4A, 4B, **Supplementary Table 4**)
Genes (76): ASCL1 BACH2 BCL11A BMAL1 CBX7 CEBPA CENPA CHD1 CHD7 E2F1 E2F3 E2F7 EBF1 EHF ELF5 ELL2 EPO EPOP EZH1 FOXA2 FOXM1 FOXO1 FOXP2 FOXP3 GATA3 GATA4 GATA6 GREB1 GRHL2 H2AX HNF1B HNF4A HNF4G HOXB7 HOXC9 IRF5 KAT2B KLF4 KLF5 LEF1 LHX2 LMNB1 MAF MAFF MEF2C MITF MYB MYBL2 MYH11 NCAPG NFE2 NR2F1 NR2F2 NR4A1 OGT PAX5 PBX3 POU5F1 PPARG RUNX1T1 SALL4 SNAI2 SOX17 SOX9 SPDEF SPIB STAT5B TAL1 TCF21 TCF7 TCF7L1 TEAD4 TFAP2A TFAP2C TP73 VDR
